Paper: PMC12321389
Gene lists read by software from the paper's tables and supplementary files (Rummagene). Names were converted to human gene symbols, whatever the organism studied; row order is not kept.

Column: jci-135-186135-s040.pdf-1-Merged_with_protein_ladders
Genes (5): ATP8A2 CD14 CXCL10 TLR2 TLR4

Column: jci-135-186135-s041.xlsx-Figure_S2-Unnamed_1
Genes (13): CCL2 CCL20 CCL3 CCL4 CCL5 CXCL1 CXCL12 IL17A IL6 MMP12 MMP8 S100A9 TNFSF11
